Paper: PMC4687057
Gene lists read by software from the paper's tables and supplementary files (Rummagene). Names were converted to human gene symbols, whatever the organism studied; row order is not kept.

Column: bj4660359add.xls-Sheet1-KINOMEscan_Gene_Symbol
Caption: Table S2
Genes (349): NTRK1 IRAK3 LTK NTRK2 STK32C NEK11 NEK5 AURKA TNK2 DYRK2 CLK3 MAK PRKCI EPHB6 MAPK3 NUAK1 CDKL5 MARK4 CILK1 NEK1 MATK DMPK SIK2 MAP3K2 EPHA7 CAMK2D MST1R ITK PRKCE RIPK2 GSK3A BMX DYRK1A FES ROCK1 FGFR1 CDKL2 PIM2 HCK MAP3K15 WEE1 CDK5 MTOR DDR1 IKBKE CDK2 SRPK3 MARK3 TNK1 MAPK15 MAP3K5 MAP4K4 FYN PRKCQ STK17B STK17A ACVR2A RIOK1 CLK2 BUB1 NLK GAK CAMKK2 CDK8 ROCK2 CDK11A WNK1 PTK2 PIK3CD COQ8A TGFBR1 RIOK3 BMPR2 MAPK10 MARK2 STK39 HIPK4 TYRO3 BRSK1 CDC42BPG MAP4K1 MAP2K7 EPHA4 RET PIP5K1C FER LATS2 SIK3 SBK1 EGFR CSNK1E CDK13 MINK1 MAPK9 STK16 MUSK TBK1 PIK3CG ANKK1 PIM1 AXL ULK3 NEK3 RPS6KB1 CAMK2B PDPK1 ACVR2B PDGFRB DYRK1B CSF1R TIE1 MAP3K11 TRPM6 TAOK2 PAK4 SRPK1 TAOK3 HUNK TLK2 GRK7 PRKCD CDK9 CHUK KIT IRAK1 FLT4 AKT1 MYLK CAMKK1 CSNK1A1 PRKCH MAP4K2 CLK4 ERBB4 MAP3K13 MAPK8 BTK TNIK MAP2K5 LATS1 MAP2K2 MARK1 PAK5 DAPK2 IGF1R CDKL1 WEE2 STK32B CAMK1D MKNK2 MAP3K19 CSNK2A2 MAP3K20 SGK1 STK10 LIMK1 FGR MAP3K9 CDK18 EPHA5 MERTK SRMS STK32A HIPK3 BMP2K MAP2K1 STK3 PIK3CA IRAK4 PRKG1 TNNI3K PAK3 LRRK2 PIP5K1A PIP4K2C CDK17 CSNK2A1 PKMYT1 MAPKAPK2 ZAP70 STK35 DCLK3 LCK MYO3B MAP2K3 CHEK1 OSR1 EPHA2 STK25 CAMK4 CDK7 EPHA1 MELK NTRK3 PAK1 PRKD3 STK11 EPHB4 AKT2 FGFR3 TAOK1 EPHB3 AKT3 MET TTK CDC42BPB EPHB2 GRK4 CHEK2 CSNK1A1L BRAF TLK1 EIF2AK1 STK24 DCLK2 COQ8B PRKD2 NIM1K MAP2K4 TESK1 PLK3 TXK ROS1 PIK3CB CAMK1 STK38L CDK15 ERN1 GRK1 MAP3K10 TGFBR2 DCLK1 NEK7 CDC42BPA MAPK1 RIPK1 PLK1 PIK3C2G MYO3A NEK6 RAF1 FGFR2 MKNK1 ULK1 DAPK3 CDK16 LIMK2 HIPK2 PAK2 FRK WNK3 CSNK1G2 PIP4K2B MAP3K4 CAMK2A STK36 INSRR BRSK2 VRK2 ERBB3 CSNK1G1 MAST1 CAMK1G MYLK2 CDK14 ACVR1B NUAK2 RIOK2 STK26 PLK2 SYK MAP3K1 FGFR4 AURKC PHKG1 CSK EPHB1 DDR2 PAK6 FLT1 NEK2 PRKD1 FLT3 RIPK4 CDK3 DAPK1 PTK6 CAMK2G GSK3B PDGFRA MAP3K6 PTK2B MAPK7 ACVR1 HASPIN SNRK ACVRL1 ALK MAP3K3 EPHA6 MAP4K3 AAK1 DSTYK CDKL3 TEK PIK3C2B PRKG2 CLK1 CDK11B MAP4K5 BLK MAP2K6 AURKB SRPK2 NEK4 MAPKAPK5 BMPR1B TEC EPHA8 SGK3 NEK9 SLK MYLK4 PKN2 LYN MST1 PLK4 TSSK1B ERBB2 PIM3 KDR PKN1 ULK2 INSR BMPR1A EPHA3 CSNK1G3 HIPK1 EIF2AK2 PI4KB SRC ABL2 CSNK1D PHKG2 CASK STK33 IKBKB PRKX CIT

Column: bj4660359add.xls-Sheet1-Entrez_Gene_Symbol
Caption: Table S2
Genes (378): BMX MUSK SIK1 STK35 BMP2K PIM3 AKT2 MARK4 MAPK6 NEK1 TNNI3K BMPR1B TRPM6 RIPK2 BRAF MELK STK16 LIMK2 PLK3 CAMK1 BUB1 LCK MAP4K5 PAK6 MYLK2 FGFR1 CSK AKT1 AKT3 TXK MAP2K1 COQ8B CSNK1G2 MAP3K5 FER LYN CSNK2A1 WEE1 TNIK FLT1 ACVRL1 TSSK1B FES STK10 ERBB4 MAPK13 PIP4K2C ULK3 EPHB1 CDC42BPB IGF1R PIP5K1A HIPK1 NUAK1 PRKD1 MAP3K13 STK36 TLK1 PTK2 RAF1 MAPK15 SYK GRK7 SGK1 GRK4 PIK3C2B YES1 MYO3B CAMK4 MAP3K1 EPHA8 MAP3K6 GAK HIPK2 NTRK1 BRSK2 HASPIN SRPK2 PTK2B JAK2 MST1R ZAP70 IKBKE PIK3C2G EPHB3 CSNK1G1 PTK6 LATS2 DYRK2 NEK3 CHUK RPS6KA5 FYN EIF2AK1 TGFBR2 TGFBR1 RIOK1 ACVR1B EPHA4 PRKCH HCK PAK2 MATK CAMKK1 RPS6KB1 RPS6KA6 EPHA7 MTOR MERTK LIMK1 CLK2 RIOK3 CASK MAPK14 JAK1 FRK IRAK3 PLK4 PDGFRB EPHA1 KIT NTRK3 MAST1 FLT4 MYLK PRKCD HIPK4 RIPK4 CDK18 ROS1 AXL MAP3K7 CAMK2G PAK1 CHEK2 MKNK2 PAK4 MAP3K19 NEK7 MAP2K5 MAPK9 CDK7 INSRR DAPK2 BMPR1A GSK3B MYLK4 DMPK BTK EGFR MAP2K4 PHKG1 FGFR4 ACVR2A CDKL3 FGFR3 RPS6KA2 FLT3 CSNK1A1L TLK2 SLK STK11 PRKAA2 PRKG1 PIP4K2B EPHA6 STK32B PRKCQ DYRK1A TNK2 PIM2 TAOK1 PAK5 ITK ACVR2B MKNK1 ABL1 PLK1 HUNK CHEK1 PRKAA1 PIK3CA ERBB2 COQ8A ALK PRKX EPHB2 PDGFRA EPHB6 DCLK1 MAP4K2 PLK2 TBK1 PRKD2 PRKACA MAP3K2 IKBKB MAPK1 AAK1 TTK MAP3K12 KDR MAP4K3 PI4KB PIM1 MAP3K9 CLK3 LRRK2 CDKL5 MAP4K4 RIPK1 CDK11A DSTYK CDK14 MAPK10 OXSR1 MAP3K11 ANKK1 CDC42BPA TEK SNRK CSNK2A2 CSNK1A1 MAPKAPK5 TYRO3 NTRK2 CDK15 RPS6KA4 CDKL1 MAP2K7 MAP2K3 STK3 CAMK1D RPS6KA3 STK32C CAMK1G TAOK3 WEE2 CDK9 TIE1 LATS1 RPS6KA1 EPHA2 PIP5K1C PKN2 MAK CDK2 DAPK3 MAP3K3 MYO3A NLK VRK2 SIK2 INSR MAP3K20 MAP3K10 WNK1 STK32A NUAK2 PRP4K BMPR2 MARK2 CAMK2D STK33 HIPK3 WNK3 CDK3 CDK8 PKMYT1 ULK2 CSF1R PIK3CB MAPK8 DDR1 CDK13 DCLK2 NEK5 STK17B CDK5 STK17A ERBB3 SBK1 MAPK7 NEK4 MAP3K15 BRSK1 CSNK1D CLK4 MARK1 GRK1 ABL2 EPHB4 PRKD3 PIK3CG SRMS TYK2 AURKB DYRK1B DCLK3 STK38 STK24 PIK3CD MAPK11 ACVR1 CDKL2 PRKCE SRPK3 CSNK1E IRAK1 ULK1 CAMKK2 IRAK4 NEK11 PKN1 TNK1 TEC BLK TAOK2 CAMK2B CSNK1G3 PRKCI JAK3 TESK1 STK25 NEK9 STK38L PRKG2 CLK1 MARK3 MAPK3 EPHA5 LTK GSK3A DDR2 MINK1 MYLK3 CAMK2A ROCK2 MET MAPK12 SRC MAP2K2 MAP3K4 CDK17 STK26 PDPK1 EIF2AK2 RIOK2 FGR CIT AURKC MAP2K6 NEK6 ERN1 AURKA DAPK1 EIF2AK4 CILK1 STK39 NEK2 CDK4 SGK3 MAP4K1 CDK16 RET MAPK4 MAPKAPK2 SRPK1 CDK11B PHKG2 PRKACB CDC42BPG CDK19 ROCK1 PAK3 FGFR2 STK4 EPHA3
